Gene lists read by software from the paper's tables and supplementary files (Rummagene). Names were converted to human gene symbols, whatever the organism studied; row order is not kept.

Genes (5): CXCL10, CXCL9, JAK2, JAK3, STAT1
Column: 12967_2023_4293_MOESM2_ESM.doc-1-Gene
Caption: with Nair™, and tail skin was stripped from the tailbone and flattened in a 1**2**  Additional file 2. Supplementary Tables

Paper: PMC10318684
